Paper: PMC7717869
Gene lists read by software from the paper's tables and supplementary files (Rummagene). Names were converted to human gene symbols, whatever the organism studied; row order is not kept.

Column: IPHB_58_1839511.nxml--Gene
Caption: IGFBP3 was lower in the Heshouwuyin-treated group compared to the aging group (Figure 6(B), **Table 2**  Positive cell rate of INSR, IRS1, IRS2, IGF1, and IGFBP3 expression in each groupINSRIRS1IRS2IGF1IGFBP3
Genes (5): IRS2, IRS1, IGFBP3, BCL2, INSR

Column: IPHB_58_1839511.nxml--Unnamed_0
Genes (5): IRS2, INSR, IGFBP3, IRS1, IGF1
